Paper: PMC6465660
Gene lists read by software from the paper's tables and supplementary files (Rummagene). Names were converted to human gene symbols, whatever the organism studied; row order is not kept.

Column: MGG3-7-na-s005.xlsx-Family_1-Unnamed_8
Caption: S1. The entire list of segregating variants for each family is available in Table **S2**  Click here for additional data file
Genes (72): ACOT6, AGXT, APTX, ARFGEF3, ARHGAP40, ATG2A, ATP2B2, CCDC89, CDH16, CEMIP2, CHDH, CHRM4, COL16A1, DIO2, DNAJC3, DOCK7, DPH1, DRGX, EPHB3, EXOC3L4, FLRT3, FOXN3, FYB2, GPR87, HEATR4, HOXA1, ICOSLG, IGFN1, INO80D, KANK1, LENG8, LTBP2, MAPKAPK3, MC3R, MGAT5B, MTUS1, OGN, OPN1SW, OR52K2, OR5T1, PARD3B, PDZRN3, PLCL1, PLXNC1, PPM1E, PPP1R12C, PRIMPOL, PRLH, PTPRB, RANBP17, RBBP8, RFNG, RNF170, ROBO1, SLC3A1, SP9, SPTBN1, SRRM1, SSBP4, SYN3, TMEM255B, TOGARAM2, TOP1, TPH1, TRDMT1, TRIM13, UBA5, ULK4, ZBTB35, ZCCHC2, ZNF804A, ZSCAN1

Column: MGG3-7-na-s005.xlsx-Family_1-Unnamed_11
Caption: S1. The entire list of segregating variants for each family is available in Table **S2**  Click here for additional data file
Genes (74): ACOT6, AGXT, APTX, ARFGEF3, ARHGAP40, ATG2A, ATP2B2, CCDC89, CDH16, CEMIP2, CHDH, CHP1, CHRM4, COL16A1, DIO2, DNAJC3, DOCK7, DPH1, DRGX, EPHB3, EXOC3L4, FLRT3, FOXN3, FYB2, GPR87, HEATR4, HOXA1, ICOSLG, IGFN1, INO80D, KANK1, LENG8, LTBP2, MAPKAPK3, MC3R, MGAT5B, MTUS1, OGN, OPN1SW, OR52K2, OR5T1, PARD3B, PDZRN3, PLCL1, PLXNC1, PPM1E, PPP1R12C, PRIMPOL, PRLH, PRR36, PTPRB, RANBP17, RBBP8, RFNG, RNF170, ROBO1, SLC3A1, SP9, SPTBN1, SRRM1, SSBP4, SYN3, TMEM255B, TOGARAM2, TOP1, TPH1, TRDMT1, TRIM13, UBA5, ULK4, ZBTB35, ZCCHC2, ZNF804A, ZSCAN1

Column: MGG3-7-na-s005.xlsx-Family_2-Unnamed_8
Caption: S1. The entire list of segregating variants for each family is available in Table **S2**  Click here for additional data file
Genes (67): ABCA9, ABCF3, ADH6, ADORA3, ANK1, ARFGEF3, ASB16, ATP2C2, BAIAP3, BICRAL, BOC, CCDC171, CD248, CLCC1, CLCN7, CNGB3, COL22A1, CSAD, DPH1, EPS15, EPS8L3, EXTL2, FARS2, FREM2, GABPB1, GABRG1, GCGR, GJB5, GNRHR, IGFBP1, IPMK, JCAD, KCNS1, KIAA1614, KLB, LMTK2, LRP5, LRRK1, MEA1, MED13, NCKIPSD, NEK8, NIM1K, NLRP5, NTSR1, OR6S1, OSBPL1A, OSGIN1, OTP, PATL2, PCTP, PLCH1, PPM1J, PROM1, PRR15L, PTPRB, RABEPK, SLC38A2, TMEM266, TMTC2, TNFRSF13B, TTLL6, USP44, ZNF444, ZNF484, ZNF577, ZNF827

Column: MGG3-7-na-s005.xlsx-Family_2-Unnamed_11
Caption: S1. The entire list of segregating variants for each family is available in Table **S2**  Click here for additional data file
Genes (68): ABCA9, ABCF3, ADH6, ANK1, ARFGEF3, ASB16, ATP2C2, BAIAP3, BICRAL, BOC, CCDC171, CD248, CLCC1, CLCN7, CNGB3, COL22A1, CSAD, DPH1, EPS15, EPS8L3, EXTL2, FARS2, FREM2, GABPB1, GABRG1, GCGR, GJB5, GNRHR, IGFBP1, IPMK, JCAD, KCNS1, KIAA1614, KLB, LMTK2, LRP5, LRRK1, MEA1, MED13, MROH5, NCKIPSD, NEK8, NIM1K, NLRP5, NTSR1, OR6S1, OSBPL1A, OSGIN1, OTP, PATL2, PCTP, PLCH1, PPM1J, PROM1, PRR15L, PTPRB, RABEPK, SLC38A2, TMEM266, TMIGD3, TMTC2, TNFRSF13B, TTLL6, USP44, ZNF444, ZNF484, ZNF577, ZNF827

Column: MGG3-7-na-s005.xlsx-Family_3-Unnamed_8; MGG3-7-na-s005.xlsx-Family_3-Unnamed_11
Caption: S1. The entire list of segregating variants for each family is available in Table **S2**  Click here for additional data file
Genes (36): ABTB1, CAPS, CPLX4, DDIT4, DST, ELP5, ESRP1, FLT4, GAD2, GRIN2C, HMCN1, IGF2R, ING4, KAT6B, MCCD1, MYH3, NDRG2, NID2, NOTCH4, NRXN1, NT5E, NUP133, POU2F1, RAD54L2, RASSF4, RECQL4, RNF123, SAFB, SALL2, SBNO2, SHISA6, SLC10A1, TNN, TULP4, TYSND1, YBX3

Column: MGG3-7-na-s005.xlsx-Family_4-Unnamed_8
Caption: S1. The entire list of segregating variants for each family is available in Table **S2**  Click here for additional data file
Genes (13): AFG1L, ARHGEF12, CACNA1D, CGNL1, COL17A1, ELAPOR1, ESS2, FASTKD5, LGR4, LNX1, MARF1, PDE6C, SPAG8

Column: MGG3-7-na-s005.xlsx-Family_4-Unnamed_11
Caption: S1. The entire list of segregating variants for each family is available in Table **S2**  Click here for additional data file
Genes (14): AFG1L, ARHGEF12, C16orf96, CACNA1D, CGNL1, COL17A1, ELAPOR1, ESS2, FASTKD5, LGR4, LNX1, MARF1, PDE6C, SPAG8

Column: MGG3-7-na-s005.xlsx-Family_6-Unnamed_8; MGG3-7-na-s005.xlsx-Family_6-Unnamed_11
Caption: S1. The entire list of segregating variants for each family is available in Table **S2**  Click here for additional data file
Genes (37): ACO1, ATM, BCAS3, BLM, CCDC92, CDAN1, CPPED1, DNAJC6, FAT3, FBRS, FOXB2, FOXD3, GPR152, HYAL4, KIF1C, LAMB4, MARF1, MFSD6, MGP, MRPL11, MTHFD2L, MUTYH, MVP, MYEF2, MYH2, NIFK, P3H2, PAX5, PTPN21, RAD51C, RBPJL, RSF1, TAOK3, TCIRG1, TRIM37, VPS13A, ZAN

Column: MGG3-7-na-s005.xlsx-Family_7-Unnamed_8
Caption: S1. The entire list of segregating variants for each family is available in Table **S2**  Click here for additional data file
Genes (15): ABCF3, ACAT2, ASXL3, BAIAP3, BLTP1, CDCA2, DCP1A, EEF1D, LOXHD1, MINDY2, MYO18B, PROSER1, RBPJL, SETD2, USP38

Column: MGG3-7-na-s005.xlsx-Family_7-Unnamed_11
Caption: S1. The entire list of segregating variants for each family is available in Table **S2**  Click here for additional data file
Genes (16): ABCF3, ACAT2, ASXL3, BAIAP3, BLTP1, CDCA2, CEP131, DCP1A, EEF1D, LOXHD1, MINDY2, MYO18B, PROSER1, RBPJL, SETD2, USP38

Column: MGG3-7-na-s005.xlsx-Family_8-Unnamed_8; MGG3-7-na-s005.xlsx-Family_8-Unnamed_11
Caption: S1. The entire list of segregating variants for each family is available in Table **S2**  Click here for additional data file
Genes (15): CASP7, FBF1, FMO2, GALR2, GPA33, ITM2C, KDM5B, MARCHF9, MKKS, NRM, PLA2G12A, PTPN13, RGS14, SAMD7, TOR3A

Column: MGG3-7-na-s005.xlsx-Family_9-Unnamed_8; MGG3-7-na-s005.xlsx-Family_9-Unnamed_11
Caption: S1. The entire list of segregating variants for each family is available in Table **S2**  Click here for additional data file
Genes (12): C20orf144, ITPR1, MCM9, MYO15B, NHLRC3, PCDH8, PREX1, RIPOR3, SLC18A3, TSTD2, TUBGCP5, ZFAND4

Column: MGG3-7-na-s005.xlsx-Family_10-Unnamed_8
Caption: S1. The entire list of segregating variants for each family is available in Table **S2**  Click here for additional data file
Genes (55): ABCA10, ADAM8, AMPD1, ANKEF1, ANXA7, AOX1, C2orf81, CACNB1, CCNG1, CHD8, CLCA1, COBL, EPB41L4B, FAM171A1, GCA, GPR137C, IHH, ING1, INO80, KIF24, LAMA1, LAT, LEPROT, LETM2, LPIN2, MOGAT2, NEB, NIBAN2, NIPSNAP3A, NOP9, NPHP1, NUP210L, NUP88, P2RX5, PCED1A, PLD2, POU4F2, PPM1E, PTPN22, RALGAPA1, RBP3, RPF1, SCN1A, SHOC1, SIK3, TENT2, TGM5, TRIM55, TRMT44, VCAN, WDR36, ZFAND4, ZNF226, ZNF672, ZSCAN31

Column: MGG3-7-na-s005.xlsx-Family_10-Unnamed_11
Caption: S1. The entire list of segregating variants for each family is available in Table **S2**  Click here for additional data file
Genes (57): ABCA10, ADAM8, AMPD1, ANKEF1, ANXA7, AOX1, C2orf81, CACNB1, CCNG1, CFAP74, CHD8, CLCA1, COBL, EPB41L4B, FAM171A1, GCA, GPR137C, IHH, ING1, INO80, KIF24, LAMA1, LAT, LEPROT, LETM2, LPIN2, MOGAT2, NEB, NIBAN2, NIPSNAP3A, NOP9, NPHP1, NUP210L, NUP88, NUPR2, P2RX5, PCED1A, PLD2, POU4F2, PPM1E, PTPN22, RALGAPA1, RBP3, RPF1, SCN1A, SHOC1, SIK3, TENT2, TGM5, TRIM55, TRMT44, VCAN, WDR36, ZFAND4, ZNF226, ZNF672, ZSCAN31

Column: MGG3-7-na-s005.xlsx-Family_11-Unnamed_8; MGG3-7-na-s005.xlsx-Family_11-Unnamed_11
Caption: S1. The entire list of segregating variants for each family is available in Table **S2**  Click here for additional data file
Genes (79): ADCY4, AFDN, AKAP6, ALDH16A1, ANKRD40, ANKRD45, AP5Z1, ARHGAP30, BAG3, BTBD18, BTBD7, BTRC, CATSPERB, CCDC88C, CCNL2, CHODL, CIMIP2A, CIT, CLDN9, COBLL1, COL23A1, CYTH2, DBX1, DHRS9, DNAJC13, FASTKD3, FBXW5, FIRRM, FOLR3, GALNT3, GDF2, HLTF, IGSF10, ITGB5, ITGB6, KIF13B, KIF17, KIF26B, LOXL4, MYBPC3, MYH2, MYL1, MYOF, NOTCH1, NPHP3, NUF2, PDE1B, PEPD, PKMYT1, PLAT, PPARGC1B, PREX1, PRIM2, PROS1, PTPRZ1, PYGB, RILPL1, RPA1, SAMD11, SLC12A1, SLC4A11, SNX32, ST7L, SULT1B1, SYNPO, TAGLN2, TENM2, TNS3, TTN, TUBE1, UHRF1, VCAN, VSIG10, VWCE, XIRP2, XRN1, YLPM1, ZCCHC4, ZNF391

Column: MGG3-7-na-s005.xlsx-Family_12-Unnamed_8; MGG3-7-na-s005.xlsx-Family_12-Unnamed_11
Caption: S1. The entire list of segregating variants for each family is available in Table **S2**  Click here for additional data file
Genes (26): ATRIP, C6, CCHCR1, COL22A1, CTTNBP2, FAT1, FGA, GADD45GIP1, GAMT, KCNMA1, KCTD6, KRIT1, KRT82, MPHOSPH9, MUSK, NOTCH4, OR1Q1, PLPBP, RALGDS, RBL2, RFT1, SEMA6C, SETX, TAS1R1, USP20, USP4

Column: MGG3-7-na-s005.xlsx-Family_13-Unnamed_8
Caption: S1. The entire list of segregating variants for each family is available in Table **S2**  Click here for additional data file
Genes (70): ADGRF3, AMOTL1, ANKLE2, APEX1, ATAD2B, ATP10A, BLK, BRF1, CALCR, CCDC27, CHRDL2, CNGA1, CUL2, DGAT1, DNPEP, EFNA1, EFR3B, EPN3, ERN2, FANCC, FCRL3, FRAS1, FRYL, FYCO1, HAP1, HDGFL2, ITIH5, KRIT1, KRT39, LIPK, MAP7, ME3, NFIA, PACRG, PARP3, PARVA, PCNT, PDCD11, PDGFRA, PHETA1, POLE, PWP1, RASGRF1, RECQL4, RECQL5, S100A3, SEMA4D, SHISA6, SIRT4, SLC16A5, SLC27A6, SLC7A11, SORBS3, SPATA13, SPMIP7, SYT15, TAF6L, TFPT, TMIE, TTN, TUBGCP3, UNC13D, VPS13B, WDR87, WHAMM, WNK4, YLPM1, ZNF268, ZNF358, ZWILCH

Column: MGG3-7-na-s005.xlsx-Family_13-Unnamed_11
Caption: S1. The entire list of segregating variants for each family is available in Table **S2**  Click here for additional data file
Genes (71): ADGRF3, AMOTL1, ANKLE2, APEX1, ATAD2B, ATP10A, BLK, BRF1, CALCR, CCDC27, CHRDL2, CNGA1, CUL2, DGAT1, DNPEP, EFNA1, EFR3B, EPN3, ERN2, FANCC, FCRL3, FRAS1, FRYL, FYCO1, HAP1, HDGFL2, ITIH5, KIAA2012, KRIT1, KRT39, LIPK, MAP7, ME3, NFIA, PACRG, PARP3, PARVA, PCNT, PDCD11, PDGFRA, PHETA1, POLE, PWP1, RASGRF1, RECQL4, RECQL5, S100A3, SEMA4D, SHISA6, SIRT4, SLC16A5, SLC27A6, SLC7A11, SORBS3, SPATA13, SPMIP7, SYT15, TAF6L, TFPT, TMIE, TTN, TUBGCP3, UNC13D, VPS13B, WDR87, WHAMM, WNK4, YLPM1, ZNF268, ZNF358, ZWILCH

Column: MGG3-7-na-s005.xlsx-Family_14-Unnamed_8
Caption: S1. The entire list of segregating variants for each family is available in Table **S2**  Click here for additional data file
Genes (36): ABCA4, ACSS2, ADAMTS13, AP3M2, ARHGEF19, AURKB, CASP9, CD55, CMBL, COL6A2, CSMD2, DCP1A, DNAH14, DROSHA, EPG5, ERMP1, ICE1, KCTD1, LAMC1, LYAR, MAN2B2, MIB1, MRPL54, NFATC2, OR2G6, POMK, QSOX1, RASIP1, RECK, RNF223, SELENOO, SETD2, TMPRSS7, TRAPPC1, TRPC1, USP20

Column: MGG3-7-na-s005.xlsx-Family_14-Unnamed_11
Caption: S1. The entire list of segregating variants for each family is available in Table **S2**  Click here for additional data file
Genes (37): ABCA4, ACSS2, ADAMTS13, AP3M2, ARHGEF19, AURKB, CASP9, CD55, CMBL, COL6A2, CSMD2, DCP1A, DNAH14, DROSHA, EPG5, ERMP1, ICE1, KCTD1, LAMC1, LYAR, MAN2B2, MIB1, MRPL54, NFATC2, OR2G6, POMK, PPFIA4, QSOX1, RASIP1, RECK, RNF223, SELENOO, SETD2, TMPRSS7, TRAPPC1, TRPC1, USP20

Column: MGG3-7-na-s005.xlsx-Family_15-Unnamed_8
Caption: S1. The entire list of segregating variants for each family is available in Table **S2**  Click here for additional data file
Genes (57): AMER3, ATXN3, C5AR2, CASP10, CBX8, CD160, COP1, DIP2C, ELOA, EML3, ESYT3, FAM13A, FGL2, FSIP2, GEMIN5, GIGYF2, HAPLN3, HIVEP3, HOXC5, HSD17B13, IQGAP3, KCNN2, KIF13B, LTBP2, LTBP4, MAML3, MROH8, NAV2, PCDHGC3, PGCKA1, PKDCC, PLPP4, PLTP, RAB6A, REC114, SEMG2, SHROOM3, SLC12A4, SLC25A30, SLC34A3, SLC44A5, SLC6A18, SNAP91, STAC2, TBC1D2, TEKTL1, TEP1, TEX47, THAP6, TMC1, TPRN, TTN, VIT, VLDLR, ZCRB1, ZNF485, ZPLD1

Column: MGG3-7-na-s005.xlsx-Family_15-Unnamed_11
Caption: S1. The entire list of segregating variants for each family is available in Table **S2**  Click here for additional data file
Genes (59): AMER3, ATXN3, C5AR2, CASP10, CBX8, CD160, COP1, DIP2C, ELOA, EML3, ESYT3, FAM13A, FGL2, FSIP2, GEMIN5, GIGYF2, HAPLN3, HIVEP3, HOXC5, HSD17B13, IQGAP3, KCNN2, KIF13B, LTBP2, LTBP4, MAML3, MROH5, MROH8, NAV2, PCDHGC3, PGCKA1, PKDCC, PLPP4, PLTP, RAB6A, REC114, SEMG2, SHROOM3, SLC12A4, SLC25A30, SLC34A3, SLC44A5, SLC6A18, SNAP91, STAC2, TBC1D2, TEKTL1, TEP1, TEX47, THAP6, TMC1, TMEM178B, TPRN, TTN, VIT, VLDLR, ZCRB1, ZNF485, ZPLD1

Column: MGG3-7-na-s005.xlsx-Family_16-Unnamed_8; MGG3-7-na-s005.xlsx-Family_16-Unnamed_11
Caption: S1. The entire list of segregating variants for each family is available in Table **S2**  Click here for additional data file
Genes (21): ABCA9, ACAP3, ADGRB2, ADGRV1, ASIC2, CHTOP, COL11A1, DOP1B, FBN2, FOXM1, IMPG2, INMT, INPP5F, KAT2B, MIER1, OR13C3, SASH1, STYK1, TADA2B, TMEM54, TRIL

Column: MGG3-7-na-s005.xlsx-Family_17-Unnamed_8; MGG3-7-na-s005.xlsx-Family_17-Unnamed_11
Caption: S1. The entire list of segregating variants for each family is available in Table **S2**  Click here for additional data file
Genes (123): ABCA12, ABCC3, ABI3BP, ADD1, ADGRE1, AGRN, AGXT, ANGPTL6, ANKIB1, ARAP1, ATP2B2, ATP4B, BCO2, BMP4, C1orf198, CALHM2, CAMSAP3, CCDC87, CDHR4, CDYL2, CENPC, CFAP43, CFTR, CHRNE, CNGB1, CNTLN, CNTNAP4, CNTNAP5, COG3, COL4A5, CRACR2A, CTDNEP1, CX3CL1, CYP51A1, DAPK3, DDX20, DHDH, DHRS7B, DNAH7, DNAH8, DPP7, EXO1, GAS2, GJB2, HAO1, HAS1, IAH1, KIAA1549L, KIFC1, LARGE2, LCK, LOXHD1, LRRC8E, LTBP3, LYPD6B, LZTS1, MAP3K14, MAS1L, MATN1, MATR3, MEN1, MMP17, MRI1, MTARC2, MUCL3, MYOF, NAA38, NAXD, NCK2, NYAP1, OR5L2, PABPN1L, PAGE1, PAK1, PAX7, PCDHA7, PI16, PLXNA1, POU4F1, PRDM6, PRG3, PSMG3, PURG, PWP1, RAG1, RBM20, RCL1, RFX7, RPTN, SCN4A, SETX, SH3TC1, SLC10A4, SLC7A2, SLX4IP, SMC1B, SPTBN4, SPTBN5, SULT2A1, TARBP1, TASOR2, TBC1D1, TBC1D5, TC2N, TCF25, TGFB1I1, TGOLN2, TNRC6C, TPCN1, TRHDE, TTN, UBQLN1, UNC79, VSIG10L, VWA3A, ZAN, ZNF211, ZNF236, ZNF365, ZNF491, ZNF557, ZNF83, ZPLD1

Column: MGG3-7-na-s005.xlsx-Family_18-Unnamed_8; MGG3-7-na-s005.xlsx-Family_18-Unnamed_11
Caption: S1. The entire list of segregating variants for each family is available in Table **S2**  Click here for additional data file
Genes (29): ABCA4, AK9, AREL1, CAPN15, CDH22, CHTF18, CSMD2, DNAH1, ECT2, ELAPOR1, INSC, OR2D2, PRMT9, PTPRS, RBM26, RFT1, RHBDF2, RPRD2, RTN3, S100A1, SERINC2, SHANK3, SPPL2B, SVEP1, TCF25, TEKTIP1, TRAF3IP3, TSPAN10, ZNF335
